Gene lists read by software from the paper's tables and supplementary files (Rummagene). Names were converted to human gene symbols, whatever the organism studied; row order is not kept.

Genes (8): ABCB1, ABCC1, ABCC2, ABCC5, ABCG1, ABCG2, MVP, TAP2
Column: oncotarget-07-7829.nxml--Genes
Caption: post-NAC tumor samples in patients who had MDR gene deletions versus patients without deletions(Table **3**)  MDR gene expression level in pre-NAC and post-NAC samples of breast tumor with or without MDR gene loci deletionsABCB1Post-NACTABCB3ABCC1ABCC2ABCC5ABCG1ABCG2MVP

Paper: PMC4884957
